Source: Rummagene, which extracts columns of genes from supplementary tables. Genes are given as human symbols even where the study used another organism, and not in the table's order.

Genes (91): ADAM10, ADORA2A, ALDH1L1, AP2A1, APOE, ATP1A2, AXIN2, BDNF, C1QA, CAMK2A, CD74, CDK5R2, CGA, CLDN5, COX7A2L, CRKL, CSF1, CTNNB1, DICER1, DIO2, DYRK1A, EIF4E, ERBB2, FOS, FOXO3, FTL, GADD45G, GALC, GLRA2, GNAO1, GNAQ, GPR37, GRIN3A, GSK3B, HJURP, ID1, ID3, IFNG, IL11RA, IL6, ITGB7, KCNA6, KLK3, KMT2D, KREMEN1, MAF, MAP1LC3A, MAP2, MAP2K1, MAPK8, MAPT, MKNK1, MPZ, MVD, NCOR1, NELL1, NEUROD1, NOVA1, NPBWR1, NPY, NR3C1, OPRK1, OXTR, PALMD, PDLIM5, PMVK, POMC, PRKAR2B, PRKCA, PSAT1, PSEN1, RAMP2, RAPGEF1, REST, RGS20, RGS4, SCN10A, SERPINB6, SOX2, SPARC, SRF, ST18, STAT3, SUB1, TCF7L2, TFRC, TGFB3, TGFBR1, TMEM119, TSHB, ZNF106
Column: GBB-20-e12721-s001.xlsx-TableS5-Gene_name_IPA
Caption: pathways; the list of genes associated with the 14 networks are shown in Table **S5**  Table S5 A list of genes associated with 14 networks identified in the ingenuity pathway analysis  Click here for additional data file

Paper: PMC7988575
